Gene lists read by software from the paper's tables and supplementary files (Rummagene). Names were converted to human gene symbols, whatever the organism studied; row order is not kept.

Genes (5): CD24, CD44, ALCAM, PROM1, ANPEP
Column: molecules-26-02615.nxml--CSCs_Marker
Caption: Epithelial cell adhesion molecule (EpCAM), which can be used alone or in combination [4] (**Table 2**)  The most common surface markers of CSCsCD133CD24CD44CD13CD166EpCAM

Paper: PMC8124970
